Paper: PMC9618568 (part 10 of 47)
Source: Rummagene, which extracts columns of genes from supplementary tables. Genes are given as human symbols even where the study used another organism, and not in the table's order.

Column: 41467_2022_34255_MOESM10_ESM.xlsx-TAL-Unnamed_0
Caption: an 80% confidence threshold for low-resolution cell-type assignment to remove heterotypic doublets (Supplementary Fig. **7**)  Supplementary Data 7
Genes (1998): EFNA5, RNF152, FBXO16, SNX8, ANKRD55, ASPNAT, SLC22A11, ITPR3, SLC7A9, STRIP1, LEPROTL1, AEBP2, UGT8, CPEB3, AKAP12, GNG7, KCTD15, ZYG11A, TNFRSF10A, REPS2, ESPN, TBC1D2B, MEIS1, CIT, DHRSX, BRD9, IL1R2, LAMA1, FGD5, MSI2, CASR, SREBF2, CRYBG3, MMS19, SUGCT, ADD1, PTK7, SLC35E3, MSN, CACNA2D1, HIP1, GPR75-ASB3, HHAT, PRR5, GATM, PDE10A, FAM47E-STBD1, AFG1L, AFF3, TSPAN18, KCNK1, SPARCL1, SLIT2, RASAL2, PHLDA1, RAP1GAP2, ARNT2, ZNF467, CDK5RAP2, LITAF, PFKP, TAF4B, RETREG1, MAPK8IP3, TRMT9B, HPD, PACC1, ASAP1, RGS6, MDGA2, SLC22A10, MPDZ, ATP1A1, CYFIP2, TNXB, PHOSPHO1, GALNT17, UGT1A5, RAB8B, PTPRK, SFXN1, PDE1C, AKR1A1, NSG2, PLS3, TRAF3, NPHP4, PRKCQ, DENND5B, PPM1E, OTOGL, BHMT, DCPS, SFXN5, PCDH15, WDFY2, ARHGEF4, FAT1, CFAP61, ARFGEF2, TFCP2L1, ERICH1, PAK6, GLYATL1, CCDC8, SPAAR, KCNN3, DLG3, EGLN3, INO80C, ADCY2, XYLT1, SLC2A1, TAF4, DBT, FXR1, MT1G, FLVCR2, LMO1, PLPP1, KHDRBS2, CD24, PTPN4, NFIX, KLF12, PAK4, CRACR2B, AGPAT4, SUSD1, TRIM14, USP40, SPMIP2, PDLIM5, SLCO3A1, NWD1, IPCEF1, SMS, PARP4, ELOVL5, CFAP161, ILDR1, NXPH2, ETNK2, LYPD6B, IRAK2, ADGRL3, PLXDC2, SIX4, RAI1, NEDD4, HOXB4, DUSP9, HPGD, PRXL2A, BNIP3L, ACOT12, LARGE1, TANGO6, SLC22A8, TPPP2, ZEB2, SUPT6H, CENPS-CORT, RALGPS1, PKNOX2, INPP5J, ST3GAL1, SLC25A48, IFITM10, LHX4, SLC35F3, TNFRSF19, PPARG, GNA14, SLC47A1, KLHL13, C8orf44-SGK3, KRABD1, SEC14L1, LLGL2, BRINP3, ST20-MTHFS, RFTN1, SEL1L3, NT5E, SLC16A9, MAP2K3, TMEM106A, CUEDC1, REXO1, PNKD, SYT6, GFRA1, NEO1, PIK3C2B, CLASP1, NPAS2, KIRREL1, FIGN, POR, SLC25A37, SLC5A11, ARID5B, SUSD3, LMTK3, DEPTOR, ABCC6, DPF3, FZD5, SGMS1, TMEM132E, SCAMP2, ARHGAP42, SNX10, FAM234B, CTPS1, PPARGC1A, SLC15A2, SLC6A12, FA2H, ZNF236, FAM167A, UST, TPST1, ENPP1, ALPK2, GCGR, DHRS3, RABGEF1, ISM1, KLHL14, CLN6, DAZAP2, SLC2A12, DTNB, CLPTM1L, MEF2C, CFAP221, CYGB, KCNK5, NDRG2, NAV2, IRAG2, RAPGEF3, SLC16A10, ABHD17C, MGAT3, SLC12A7, ULK4, GOLM1, PROM2, INPP4B, CTSH, DNM3, TAFA1, CAMK1, TANC2, WIPF1, PDZRN3, MYO9A, UPB1, CEP89, RAP1GAP, EGF, RERGL, HOXC6, ZDHHC14, SEMA3D, LEF1, HEG1, CWF19L2, ARHGAP26, BRINP1, HAGH, FAM184A, TUB, DMXL1, AQP1, CHRM3, TEAD3, IL10RA, EFNA1, ROCK2, TTC7A, FBXW11, MMRN1, RNF186, MAB21L3, AIG1, NPLOC4, CYP8B1, IQSEC2, TAF1B, MYO1E, NOX4, ST6GALNAC1, MAB21L4, CFAP46, HMOX2, RNF144B, SQOR, PPCDC, MYO15A, ERICH5, IGSF3, MMP2, ANK1, ARHGAP8, GRM1, CRHR2, CMTM7, ABHD14B, HNF4A, PDE1B, ALG1, EPHX1, PDSS2, AKAP13, ATG10, SERPINF2, DEPDC7, MERTK, FBRSL1, GRID1, PCDH1, BMPR1B, ZNF395, CFAP74, TRPS1, ITGB5, NELL1, SIM2, KIF26A, CYP27B1, RIOX2, ZNF618, VTI1A, BUB1B-PAK6, TK1, PPFIA2, BID, VSTM5, ADORA2A, PREX1, PBX3, CUBN, FGD4, NUBPL, SLC5A10, F13A1, PCDHA2, SYT9, AMBRA1, CDKAL1, NTN1, VPS4A, CTTNBP2, SLC36A2, GPC5, NRP1, CRIPTO, PADI2, PAAF1, CREB5, CCNYL1, ZNF423, GSTM5, FADS3, PIK3R1, SLC2A2, TUBB2B, LMTK2, SAMD3, GRHL2, SLC7A6, TMEM177, HOXC4, IHH, PDLIM2, PRMT2IP, PCDH7, AMZ1, RNF216, SLC7A8, HCRTR1, SFMBT1, GNAI1, AOX1, BICRA, PROX1, CTXND1, TMTC1, STIM1, CYTIP, AHCY, EPHB2, SDCBP2, PTPRN2, PLCL2, KIAA1755, DRAXIN, TBC1D4, DLC1, CLNS1A, GMDS, TMCC3, THSD4, ACOT13, MYLK, LIME1, IMPA2, OPLAH, INKA2, GPC3, AHRR, TBC1D9, AKT2, SZT2, GSR, IGFBP4, PLEKHH2, GPT2, DNMT3A, SOX12, NAPB, MOV10, TMBIM1, PDZD2, ITGB8, MORC4, TLR5, HIBCH, LARGE2, CHST9, SERPINB6, WWTR1, FYB2, SLC67A1, INSR, CA12, CUX1, PPP2R2B, SH3RF3, KCNJ16, SMIM24, CARM1, RP1L1, CACNA1C, ZMIZ1, LRMDA, TRPV4, ITCH, MADD, LTBR, GOSR2, TFEC, HCRTR2, OLIG1, CYP4F3, ASB13, TMPRSS4, CBARP, LPIN1, THSD7A, PMEPA1, RIDA, TIMP3, CHN2, SLC13A2, CLMN, AMMECR1, RHOBTB1, AGRN, PRR15L, KCNK13, PRCD, ECHDC2, CXXC5, ITGA3, TGFBR3, IQGAP2, UPP2, PPP1R1A, CLIC4, TRPM3, EHHADH, FBLN5, SLC2A5, AMN, ZHX3, SULT1A1, RNF128, SIRPA, DNAJC5B, NLN, ULK1, ADAM19, PCTP, SARDH, PHACTR1, CCNJL, MSRA, SSPN, LINGO2, CPT1B, PPP1R13B, ALDH8A1, NUAK1, MALRD1, DOK5, MYO7B, LCP1, CEP170B, ITIH5, STBD1, DIO1, WWC2, UGT1A3, A1CF, ADAMTS17, PADI1, PALM, SIAH3, ST7, ADAMTS8, ENTPD5, WNK4, TPM1, PLSCR4, PPP1R12B, FRMD4B, MYOM3, ESRRG, DYSF, SLC6A13, GCLC, ATP10A, SACK1D, DOK7, GGACT, MIOX, CFAP90, FKBP5, ARPP21, PRKD1, ALDH7A1, SCN8A, PLCH2, USP13, SH3BP2, ACACB, ZC3H7B, NOSTRIN, SKAP1, LMNTD1, SLC9A1, MID1, ST3GAL6, ABCC2, GALNT18, ENTREP2, LURAP1L, ANKS1B, MTMR2, PARD3, HOXB6, MASP1, SLC22A12, DOCK8, GALNT9, PLEKHG1, MTFR1, ATP2B2, TSC22D3, SH3KBP1, MAP7, TP53I11, RBBP8, MTURN, HTRA1, CCSER1, CAMK1D, ACSBG1, TMEM164, BCL2L14, ADAMTS5, MED15, HOMER1, EPHA7, TTC28, HDAC7, TYMS, ESR1, VWA3B, TMEM171, ZFYVE1, COA1, PYGB, DOT1L, HK1, KCNIP3, PKDCC, LMCD1, TNR, MAML2, ALDH1A2, RASGRP1, NEBL, STK10, SEMA6A, MVB12B, CCDC88C, MAST3, SH3BP5, AQP7, CERKL, ZC3H12D, KALRN, RAB6B, RANBP3L, LTBP2, PUM3, PATJ, EPN1, MACROD1, SLIT1, EPB42, ACP3, SLC25A42, BCL2, AK3, MAPT, SLC22A24, TOX, CCDC200, DNASE1, GTF3C1, RALYL, NSMF, PARD6G, VPS13D, COL27A1, NMNAT2, SH3GL2, MYO3B, PAK1, HES2, NOS1, ZC3H12C, LIN52, RGS9, ADGRB2, ABCG2, ADSS1, GPATCH2L, ATXN7L1, ENPEP, STXBP6, TPCN1, SLC37A3, PBX4, NTM, POLN, FAM20C, IL6R, ZFHX3, MUC1, RACGAP1, KAZN, ZNF486, ANPEP, UGT1A8, ARHGAP31, ETS1, NAAA, CCDC148, GREB1, PDE4D, USH1C, AP3S2, ATP6V0A4, ARHGEF39, CASZ1, RUVBL1, MMP20, PIWIL2, SLC39A14, CMTM8, UGT3A1, CTBP2, ABTB2, PLS1, HIF3A, EPS8, CD109, GRHPR, CD81, NUDT4, SLC16A4, CLCN5, EXOC3, FOXN1, ZNF816-ZNF321P, KCTD1, BCR, PCDH9, TBX2, CLCNKB, HOXB3, PC, ATP7B, TPST2, CFDP1, MCF2L2, SULT1C2, ZNF532, TGFB1, SGK3, GUCY1A1, SPNS2, VTCN1, HOXA3, DPP9, RNF19A, STK38, SIPA1L2, XPNPEP2, PTH2R, GRAMD1B, PRAG1, CES3, ADK, EPS15L1, PIK3C2G, FARP1, GUCD1, CACNB2, MAPK6, SGSM1, PCK1, NHEJ1, SGIP1, CTIF, ATP2B3, RNF157, SLC5A2, AGBL4, CACNA2D3, SYT10, GPC6, BLTP2, HSPB7, SLC27A2, CNTN3, EGFR, ESRP1, PNPLA3, BICD1, TFEB, GPT, UBR4, CORO2B, SPIRE1, ADRA1B, E2F3, GABRG3, ABCC3, HBG2, TREH, RNF212B, ARK2C, GFOD2, NUMB, HOXD10, CDR2, FGF1, POC1A, TINAG, EPB41L3, SLC22A2, LDLRAD3, INF2, NEK6, PIGL, PAPLN, SLC37A1, DEFB1, SLIT3, TMEM132C, PITPNC1, GRM8, FRMD3, IRS1, USP30, PDK4, ACSM2A, PLOD2, VOPP1, SFRP1, SNN, RNF24, SLC17A1, MYO10, KITLG, FAM151A, CRYM, PRKX, SLC2A9, ITPR1, APBB1, SRGAP3, FAHD1, ENPP2, BMP6, LYPD6, CCDC73, TM7SF3, ABI3BP, MAP2K6, LNX1, STX3, KCNH6, TGFB2, CMIP, KCNC3, SULF2, STAM2, KCNK10, TLE1, VSTM4, IFTAP, ATP6V1B1, ANGPT1, ADGRG6, MTCL2, AQP11, LZTFL1, SYT7, HOXD3, MALT1, ACOX2, NPL, ABI3, RAB3IL1, TACSTD2, ATXN1L, PLCB4, RBPMS2, DMD, DAPK2, GHRHR, CLDN14, SCRN2, SORL1, MTHFS, RIN3, CARHSP1, TSKU, RNF180, THRB, RASGRF1, KIAA1217, DLG1, SLC20A2, DENND11, NTRK2, PLAU, HS6ST2, SF3B6, DET1, PPP1R16B, CLCNKA, IGSF11, CHL1, SRL, KIAA1614, ABHD6, DPYS, GSTP1, PDZK1IP1, ARHGEF18, BTC, QPRT, CECR2, MTMR7, PAPPA2, RIGI, CACNA1E, L3MBTL4, KCNIP1, ARHGAP27, AVEN, GLS, KLHL29, LANCL2, CCDC80, LPCAT1, SHTN1, SLC7A7, ELFN1, BCL11A, SPAG4, EEF1AKMT3, KAT8, PDE1A, PHF21B, LSM3, CYP17A1, ALDH3A2, PGAP6, MRLN, XYLB, LHFPL2, CALCR, CCDC6, ASPSCR1, CRACDL, TAFA4, AKR1C3, SNX30, PREPL, TSPAN14, SLC6A19, DERA, CLSTN2, MAP3K13, PDZD8, RHOBTB3, NFATC4, PLCG2, ACO2, PYY, ARSG, IDNK, CLTA, TLL2, SHISA6, CASKIN2, IRX2, UBE2H, TMEM53, FCAMR, RB1, FAM135B, PSMA1, SHISA9, CORO1C, ZFYVE21, FXYD6-FXYD2, NRDE2, TMEM143, SNTG2, DGKG, FHL1, HOXB7, TRIM2, PLD1, PTGR1, TOM1L2, MGAM, ENTPD6, AR, HOXB8, AFF1, RPTOR, MRPS6, GALK2, RDH5, SPATA13, UGT1A6, PAH, ARHGEF38, FHIP1A, CNOT12, ACSS1, SLC44A4, CGNL1, SLC22A7, HS3ST5, UBE2N, FGGY, KCNMA1, ADAM12, PHACTR3, LGALS2, PRLR, JHY, TUBGCP3, SLC30A2, WNK2, NRCAM, PDE9A, EPAS1, SPATS2L, TRIM38, QDPR, AHDC1, LAPTM4B, NKAIN3, IARS1, ARHGAP24, CLDN19, C1orf116, ACLY, DTX1, SGPP2, WLS, WNT5B, SIGIRR, FGF9, SLC12A1, TRAF5, FRMD7, NOL10, CHST15, KLHL25, IL16, KHK, TMED7-TICAM2, SLC29A2, IL22RA1, PLAC1, TMEM63A, MEIS2, NRP2, DLG2, TRNP1, MLXIPL, SNRPD3, GPR137B, CXCL12, HMOX1, PPP1R9B, ARFGEF3, MAPK4, ATP6V0A1, KCNJ15, ACAA1, CROCC2, ADCY8, NOS1AP, CD9, RAD51B, WDR72, ARPIN-AP3S2, FMO1, PDZK1, FERMT1, MME, GGT1, GLG1, PPM1H, PPP1R37, WDHD1, NYNRIN, ITGB6, SLC16A7, HSD17B11, KIF21A, UMOD, ADCY9, THADA, SLC22A6, ITGA9, MPP1, CNTNAP5, RELN, CYP4B1, GMNC, LURAP1, DLEC1, TRIM29, SORCS1, CLEC11A, RIN2, CHDH, MRTFA, ESRRB, ATP8B4, ERICH6B, LRRC52, PCK2, HPSE2, FGF2, PCDHA4, HUS1, SEZ6, CD37, BTBD16, SUGP2, PWWP2B, CHRNA4, RHPN2, SH2D4A, TTYH3, AP1S3, WDR1, WSCD1, GALM, KDM4B, GCH1, BLNK, AGXT2, BCL9L, ACBD6, RBMS3, AGMO, CFAP57, LPIN2, STK39, PDLIM1, COL19A1, PICALM, TTLL5, PLCL1, SH2B3, GNAS, SLC39A11, ACY1, WDFY4, PCP4, PCSK6, SDHC, IVNS1ABP, PTBP3, GNGT1, NRK, SMAD3, TENM4, HEXB, EDAR, ILRUN, ANKFN1, AHCYL2, GRB10, SIPA1L1, KCNQ3, SHISA3, PIPOX, SPIDR, BST1, NR1H2, CDHR3, PPFIBP1, ABR, GRIK1, SORCS2, EIF3E, WNT9B, FXYD2, ABHD14A-ACY1, DGKI, GPHN, GABRB1, BCAT1, B4GALT6, TCP11L1, SLC4A8, TNFRSF1A, ITM2C, SYT8, SLC13A1, MYOM2, ZNF511-PRAP1, SMUG1, PLEKHH1, DHX35, KNG1, OXR1, DGKD, EPHA4, ACOT9, FRMD5, KIAA1549, CABLES1, MYH9, LAMA2, GSS, G6PC1, SLC5A12, LRIT3, BCAS3, PLB1, BNC2, RNF220, KCNAB2, ACADL, SLC1A1, SHANK3, SLC66A2, RMI2, ARHGAP18, SPATA18, OR9Q1, PAX8, KL, TCP11L2, LHX1, BCL7C, CDKL5, ARSJ, MAP4K4, ST8SIA6, CARS1, C1QTNF3, CDH3, TMEM45B, TBC1D19, NHERF1, TLCD3B, ACOT7, ASS1, AHCYL1, BCAS1, DOCK1, COL4A3, DSCAML1, SORD, PXYLP1, LYRM4, SAP30BP, SH3BP4, HOXB5, CRTC3, UXS1, PDE7B, DTX4, MFAP3L, TMEM61, GLYATL2, ZFPM1, LMTK1, GPX3, LRP2, CTDSPL, HMCN2, OBSL1, SHMT1, C16orf96, LDHB, PTPN14, BTBD7, SPSB1, SERPINA3, PLAAT3, VSIR, CAP2, CLDN10, CLK3, SLC12A3, JCAD, NR2F1, GP2, SSH2, SPPL3, CNP, MGRN1, C12orf75, SLC17A5, PHYHIP, EMX1, RAPGEF4, UGT1A10, MYZAP, TULP4, RAB5C, KIF5C, IFFO2, DDO, ZNF726, SEMA3C, ABCA4, CDH9, MYO5B, B3GLCT, ADAMTS14, HDAC9, DRC11, TRDMT1, ARSB, SERPINA5, MRAP2, OGG1, MBD5, BMERB1, PITPNM3, GLRX, RP1, CSNK1G2, SNX18, SYTL2, TMEM213, PLIN2, SLC5A1, SULT2B1, SYNPO, ATP6V1B2, PDE8A, VIPR2, CAPN13, SAMD5, ZNF503, PXDNL, SYN2, HECW1, ANKRD2, PPP1R36, CXCR4, PRR5L, PIP5K1B, INSYN2B, RFFL, MEST, CHST11, HNF4G, P2RX4, SLC17A3, FAIM2, WFDC1, HAAO, COL8A1, UNC5D, GRIK2, ABTB3, FUT6, COLEC11, NAALADL2, KCNT2, BFSP1, N4BP3, ATP6V0E1, FAM228B, KCNMB4, PPP1R21, GPR160, MAP3K3, MECOM, PCSK5, FRMD1, USH2A, CLDN16, DEGS2, CES2, GALNT2, IL17RB, SERTAD4, NCALD, TCF4, SMCO4, SLC9A3, FYN, SMAGP, PIEZO1, CPA5, PLCXD3, BCL2L13, MAL, FAM222A, ASAP2, KCNH7, EMCN, DNAJC12, MTNR1A, TNS4, ACSF2, MTCL1, MAST4, GNA12, NT5C2, ARHGAP6, BEND7, ERI1, LRP5, CRTC1, RDX, MTRR, OSBPL6, ISYNA1, FAM13C, TCF7L1, RGS12, TRPM4, ICE1, EFHD1, PPP5C, PPARGC1B, SLC28A1, DAGLA, SIPA1L3, KCNJ12, WDPCP, ARHGEF28, SEC14L5, BCL11B, KSR2, NGEF, TAMM41, IL15RA, ZDHHC2, SORBS1, PPP1R14C, DOCK2, CCDC93, DNAJC16, SMOC2, DACT2, AGBL1, LMO7, CDH23, ZNF521, SLC6A6, CALCRL, KCNQ1, GNE, MATN2, FGFR2, R3HDM2, CNDP1, NRXN2, PRKG1, PGAP3, TAF3, OPTN, MNMIP1, SIAE, MTHFD1L, DRAM1, SCAMP4, EPHB3, RASGEF1A, SYT1, NPSR1, SLC9A4, APBB1IP, PLG, GATA3, GSG1, FAM20A, PPM1L, SLC25A33, CKB, NRL, DPYSL2, UGT1A7, UGT1A4, ADCY5, BACE2, HSPA2, TTBK1, EML4, CTNNA2, ZGPAT, GLTP, INPP5A, VLDLR, FIGNL1, CEMIP2, CADM1, COA3, LAMC2, IP6K2, CHST13, SPEF2, DUS2, MYO7A, FNDC3A, CNTD1, SPRY4, SPNS3, SLCO2B1, DGKZ, IGSF21, SLC23A3, DNAAF5, MORN4, SGK1, ERI2, PALM2AKAP2, CDH18, STAT5A, BMP1, MYOF, SCMH1, KLF7, PTPRD, TMEM72, PLCB1, RGL1, PIAS4, KCNC4, MCTP2, MAL2, SLC13A3, SH3GL1, EBF1, TUSC3, KCNG2, EYA2, ACOXL, ITGA2, EEFSEC, SLC26A6, STK32B, SLC9A2, AATF, FER1L6, KYAT1, SUN2, SEPTIN6, RBM20, SPON1, NRG1, ACSM5, SCARB1, DISP1, STC2, SLC34A3, SORT1, TRAPPC12, DENND2A, SUSD2, GRIN2A, MT1H, NAGS, PEX5L, GPD1, TRPM6, DHRS12, SLC7A5, SLC22A4, CTTN, SHROOM3, PLEKHM2, PXDC1, SLC12A8, CAPN15, IRX1, PRKCZ, SLX9, GTF2E2, ACO1, ANGPTL4, PTPRE, UPK1B, PHACTR2, PARM1, MPPED2, BBOF1, TENT5B, CYP4A11, LNPEP, PLXNB1, NID2, F12, DNAJC11, TPPP, MYCN, C1orf167, SLC12A6, SLC16A5, TPH2, ATP8B1, SMC5, COMT, GDA, SACK1G, PRDM16, RABGAP1L, LTBP1, LRRN4, EPB41L2, ZBTB7C, PLEKHM3, ANO3, ATP2C1, UNC5CL, BCAR3, DZIP1, SH3D19, BMX, KIAA1671, IST1, FAH, CRIP2, LGR4, PALS1, SERPINE2, GLRA1, FSTL1, PRKAR1B, CLRN3, CDC42EP4, ABCC4, SLC8A1, ST18, ACSM2B, CWH43, MICU1, TSPAN2, PARVB, GNAQ, EVA1A, TAOK3, DOK4, BPHL, TMOD3, PRICKLE1, PTK2B, SLC22A23, A4GALT, RNF150, ENOX1, AQP3, RCAN2, C19orf12, BARX2, PDSS1, ATP8A2, TGFBR3L, LIMK2, IQSEC3, EDC3, MSH3, PTPN13, KCNJ1, TRIM71, OSBPL3, ST8SIA5, BMPR2, PILRA, ABLIM1, SLC22A5, ASIC4, CYP27A1, CLEC16A, GRAMD2A, CAPN2, CDH2, GLIS1, MAST2, KCNJ5, NHSL3, BTBD9, FNBP1, SEMA5A, UBTD1, RAPH1, ADGRV1, CREB3L2, SUSD4, VDR, ZNF407, ABCA1, PTPRB, DPEP1, ALDH1B1, MRAS, EHD1, SCUBE1, MGAT5, SEMA6D, OSBPL8, AGMAT, NINJ2, MAP1B, GAD1, FBXL7, EPB41L4B, SPOCK1, BAIAP2L2, SIL1, ANO1, ARHGAP28, ATF6, GSDME, ERBB4, ACE, SFT2D2, GYPC, TACC2, KCTD16, DOCK10, SYT13, SH3PXD2A, PRDM10, SACK1B, IDH2, GALNT10, RYR3, SLC34A1, NFATC2, MAP3K15, RGS7BP, ADAMTS12, MFHAS1, LRP6, UGT1A9, TRIM65, MAD1L1, AGXT, ALDH3B1, CNTN1, NFASC, METTL24, SLC35F2, FGF14, DAAM1, MB21D2, CSMD2, LRRC43, BDKRB2, PPFIA3, SCD, SLC37A4, PCDHA3, HOXB9, CCDC158, FOLR3, SERGEF, MARVELD2, CACHD1, FECH, SLC4A4, CRB1, B3GALT5, ABHD2, SPATA22, TSPAN8, GAK, PRICKLE2, BIK, NDRG1, PLPP4, RASGRF2, ATP13A3, C9, SERPINA1, NAV1, SNORC, FRS2, SPATA9, DISC1, ZFHX2, GABARAPL1, SH3RF2, TRABD2B, SLC25A47, PITPNM2, TSC22D4, ADM2, TDP2, MARCHF10, CDH11, SIM1, SLC47A2, APOE, P4HA2, TTC38, CORO2A, IL36R, BAIAP2L1, ABLIM3, FSHR, TRAP1, OTUB1, LRRC2, NET1, MCFD2, KLHL6, FAM171A1, NIT2, PAG1, MLIP, HS1BP3, NAA11, SAMD4A, COL13A1, RANBP3, PNPLA1, DMGDH, GATA2, CTSD, ZNF586, ABAT, DGKB, SLC22A3, PTPN1, STRA6, FGF13, ACADSB, PLOD1, CARMIL1, ZNF90, RCAN1, ADAMTS16, NXNL2, CDH1, SORCS3, CALD1, REEP1, CAPN3, BPI, LRRC7, CDK14, RFESD, AP1M1, NLGN1, PEX26, BIN1, LBP, BSND, CTDP1, LASP1, CCND3, SLC43A1, PHLPP2, GCNT2, UPF1, BAIAP2, VPS8, D2HGDH, ERRFI1, SEPTIN11, ITSN1, OCLN, RERG, SCARF1, MRGPRF, PEPD, KRT86, NUGGC, CDK17, ATP1B1, TESC, ADAMTS15, NCS1, SCD5, SH3TC1, SLC16A13, MYO5A, SLC35D4, CAMTA1, LCN12, ZNF804B, RFX4, SHROOM2, ANKRD29, TECPR2, ST3GAL4, ARSF, GPR176, PKP4, STARD8, PALLD, GIPC2, PDILT, PCDHA1, NKAIN2, GPER1, STAT5B, C13orf42, CDC42BPA, SLC5A3, RCN1, CSGALNACT1, LIPA, PDHX, DLGAP1, RPS6KA6, TBC1D16, PLLP, HLCS, LRRC8A, IMPG2, PDE2A, SV2C, TMEM62, OSBPL1A, MAGI1, OMA1, PPFIBP2, SETD7, CACNA1H, TRPC7, ZNF98, S100A5, PHC2, CLDN12, GALNT11, APH1B, SELENOP, FBP1, MGLL, COTL1, CPXM2, SLCO4A1, LHFPL3, C6orf132, SOBP, LEMD1, EMP1, NOTCH3, STAT3, OARD1, DAB1, DDC, UCN3, ENTPD2, CARD10, TTC39C, FLT1, ARID1B, C14orf132, GRIN2B, SLC23A1, RRAS2, ARHGAP10, TBC1D24, FN3K, SALL1, SYBU, DDR1, PLA2G4F, ITPKB, KRT7, SLC16A12, CAMK2G, SH3PXD2B, RAB11FIP3, CERS4, CYP1B1, JADE2, ACMSD, MTHFR, GLYAT, THNSL2, FTCD, SYN3, SMAD7, NEDD4L, CTSB, GPAT4, PTGER3, RAB11FIP4, GALNT16, MYO5C, FAM131C, TICAM2, EHF, VIT, STX8, PLXNC1, AFAP1L1, ATP6V1C1, ILDR2, SLC45A4, HRG, IL4R, WDFY3, DTNBP1, GLI3, MAP3K14, SLC60A1, ALDOB, RRAGD, LPL, TNIK, B4GALT4, ZHX2, CD86, RHEX, AK4, NID1, VANGL1, NIPSNAP1, CDH6, SCTR, ANKRD9, BCAS4, TMEM200A, AGT, RASSF10, SH3BGRL2, GSDMD, STUM, TFAP2B, DDR2, KCNMB2, DCUN1D3, ABCB1, CA10, DAB2, CLIC5, TGFBR2, USP53, ALK, TK2, MAF

Column: 41467_2022_34255_MOESM10_ESM.xlsx-DCT-Unnamed_0
Caption: an 80% confidence threshold for low-resolution cell-type assignment to remove heterotypic doublets (Supplementary Fig. **7**)  Supplementary Data 7
Genes (1631): CA12, WDFY2, SLC22A2, SHC3, CTSH, CA4, DIPK2A, PEPD, FAM107B, VAC14, VSIR, BTRC, ERRFI1, CLDN16, KATNIP, KSR1, SLC35F1, PTGFRN, ARHGEF10, TMEM101, DEPDC1B, MAPRE1, CAPN3, AKR1A1, ENG, CYP4F3, DGKI, CDK8, COL8A1, SLC12A6, CAMK2G, DENND2B, CLASP1, MAP7D1, COA3, USP31, RBP5, SCN2A, STAC, GREB1, FBRSL1, FRMD3, MTRR, ITGA2, MTHFR, MFSD12, PDE1A, PLCH2, CCNG2, CDH23, PHEX, LYPD1, MCF2L2, CLIC4, PRKCZ, DTD1, DRAXIN, PLA2G4F, CBLB, PSMG4, CBR4, SACK1B, SLC22A8, PGBD5, TMEM117, HS3ST1, ANXA3, VANGL1, FIG4, MGST1, MAML2, PRKX, GRAMD1B, MYO5A, SVIL, RGS3, FHIT, ATP2C1, KANK1, BAIAP2L1, OCA2, MYCN, ADCY9, MTNR1A, EEF1AKMT3, IGFBP3, NR6A1, BNC2, MYO1B, CFDP1, NDUFC2-KCTD14, ADGRG6, ASIP, DDAH1, ACO1, FREM1, USH1C, GABRB2, C12orf75, SPOCK1, REC8, OGG1, ITGA9, ESPN, MOB3B, SCARB1, ESR1, AXIN2, PCK1, RAB15, SYBU, HMGCLL1, CCSER1, SLC60A1, PALLD, TOLLIP, EVA1C, TK2, PRICKLE2, CBY2, BFSP1, ELAPOR1, GSS, PLA2G3, MYLK4, SLC16A4, LIME1, AFF3, IGSF3, IRAK2, KIRREL3, ST20-MTHFS, LINGO2, RHEX, MED12L, POR, SLC34A1, CDIN1, FMN1, ARFGEF2, TRAF3, HOXB9, SLC6A6, C3orf52, ADK, P2RY12, ISM1, FIGNL1, CARD10, GPT2, ABI3BP, LUZP1, AFAP1, HOXA3, IQGAP1, TACC1, PLCG2, USP24, SHROOM3, ALKAL2, KCNH1, NUMB, ACO2, ZHX2, B3GLCT, LNX1, NELL1, LRRC75B, MAL, SPPL2A, PIP5K1B, DCDC2, PROM2, FBXL17, CYP4A11, CDH18, LDLRAD4, TTC39C, CDH6, PRR5, ST18, IL1R2, LAMA4, CADM2, SLC22A15, LMTK1, SGMS2, TLR5, ERMP1, PIK3C2B, ENOX1, KIAA1755, SERPINF2, TINAG, UGT1A3, NPNT, SNX5, VSTM4, DTX4, ARHGAP24, MAPKAP1, ATP2B4, SH3BP5, ACOT13, GATM, PPP1R21, ME3, USP43, SPNS2, KIFC3, ATP11A, TCF7L2, DPP4, PPM1H, SLC7A9, ABCB7, GGACT, NR3C2, SAMD5, CDK14, PRUNE2, RB1, SLC20A1, PERM1, UNC5D, BCAT2, LMO4, MAOA, TOX3, TNFAIP8, GAK, HMOX1, PDZK1IP1, CTIF, CACNA1H, GCNT2, PPP1R14C, FGF13, FAM124A, NFE2L2, SYNE3, ANXA11, CDH26, ANGPT2, ABCC6, SLC17A1, GRB14, RHOBTB1, PLEKHA2, CCDC57, CLYBL, NHEJ1, ARHGAP27, NUP93, TPCN1, ADD1, GNB4, NCALD, NRCAM, MGAT3, KIAA1549, KLF13, SLC23A1, GPD1, TREH, SDHC, MRPL19, SYNJ1, TMTC1, NTNG1, RANBP3L, CARHSP1, PAPPA2, AP3S2, PLG, B3GNT5, HIPK2, EPAS1, STX18, BCL9, AACS, SEZ6, MEGF11, ACOT12, BAIAP2L2, SLC66A2, GFI1B, HEXA, PLCB1, GLI3, AGBL4, RELL1, UGT1A7, RGS14, TMPRSS4, NHERF1, CAMK1, FAM107A, FBXO21, HMOX2, FA2H, DACT2, GAS6, CDYL, MYO5C, ASAP3, PTCHD4, GABRB1, ASAP2, SCIN, RUVBL1, NID2, RGS9, KCNJ10, FUT6, SERPINE2, CTSB, HOXA9, DENND3, DNAH11, FIGN, TSC22D1, DLG5, TPST2, PXK, NFIA, DIO2, SLC29A3, TRPM6, EPHX1, PAPSS2, HCRTR1, ILDR2, LRP6, SLC27A2, EGF, TFAP2B, SYT13, TTI1, HNF4A, ENTPD2, KCNK3, JAK1, DPEP1, GEM, TGFBR3, DGKD, EPHA7, PDGFB, RHCG, NT5DC4, SPSB4, SOWAHC, ASS1, AQP3, DNAH8, SH3BP4, PSAT1, LYPD6, ZDHHC2, TPD52, ARAP2, REEP1, TFAP2A, KLF15, FAM222A, BNIP3L, KYAT1, ITGB8, ESRP1, SLC4A7, ENPEP, TAF4, CTDSPL, SLC6A13, TBC1D22A, RP1, GRK5, STK10, KCNJ16, PLB1, MALT1, MMP20, PAH, RPTOR, PNPT1, CACNB4, LRBA, ARHGEF4, FILIP1L, SLC67A1, SH3PXD2A, HOXB7, GALM, SDK1, C16orf96, PPARA, GRHPR, JAG1, OTOF, VAV3, PFKFB3, NT5DC3, THY1, COL4A1, HDDC2, CIITA, SFXN5, GSTM5, DOCK11, DYM, MAP3K5, RNF216, ATP6V0D2, CLDN10, GRIN2A, SEMA6A, RAPGEF5, MAN1A1, ARHGAP8, DNAJC12, TCF24, AGT, PRICKLE1, ICA1, ALDH3B1, TBL1Y, DNASE1, HLF, UPB1, MID1, GRIP1, FOXN3, INPP4B, FAM178B, CADPS2, LMCD1, ATP1A1, PTPRE, PID1, MITF, SLC5A3, BDKRB1, KCNJ15, REXO1, UTRN, TAMM41, ATP8A1, DNM3, ESRRB, SYNE2, TMEM63A, FKBP5, LASP1, TTC28, CASTOR1, SLC12A3, FECH, TUBGCP3, KCNC4, PNPLA1, TMEM52B, SEPTIN11, MEIS1, RASGEF1A, GLYAT, SH3RF2, AP1S3, PLPP1, GPT, KBTBD11, SLC35F4, ATP6V1B2, EPB41L4B, SLC5A1, PHF21B, SYN3, EBNA1BP2, TSC22D3, BPHL, SLIT2, CYP27B1, RAB11FIP1, GPATCH2L, CLCNKB, TNFRSF1A, BBOF1, UBR3, PKP4, ABHD2, LRP8, SGCD, PPP1R13B, B4GALNT3, EDAR, ULK4, PTPRJ, STAM2, DSTYK, CTBP2, SASH1, LAMA1, SLC43A1, RASAL2, MAGI1, DNMT3A, PIK3C2G, SORCS1, ANGPTL4, BFSP2, KAZN, CADPS, AHNAK, HUNK, RORA, RBM33, PRR15, CALCR, PLCH1, SORCS2, GOLM1, GNAO1, PARP4, SZT2, SRGAP1, PCSK5, TNIK, PPFIBP2, SLC25A42, ITGA3, SHISA3, ABCC1, BKGD, DAB2, TFPI, MAB21L3, TNFRSF19, ABCC2, SH3TC1, FRMD4B, SEL1L3, CNTD1, SALL3, MCC, ADGRL3, WIPF1, MCTP2, DPT, IL22RA1, PXN, GNA11, ATXN1, LIMCH1, BIK, PADI2, ST7, SHMT1, ADAMTS16, STAT5B, EXPH5, ITIH5, PVALB, TTC38, BARX2, TRMT11, STK39, ALDOB, MTHFS, PROSER2, SLC16A7, CYP4B1, AVEN, LMO2, MAP4K3, ARPIN-AP3S2, SSBP3, EHD1, ZC3H12D, CFAP90, CARMIL1, GAL3ST1, HK1, GDF7, TTLL11, LRP5, IL6R, DMGDH, GLYATL1, SLC2A12, MYZAP, SLC6A19, TECTB, AGPAT5, TFEB, ZNF521, THBS1, HOXD8, LTBP2, FBP1, TAF4B, OR9Q1, CRYAB, TMEM213, VDR, SLC24A3, PLEKHD1, ARHGAP26, FBLN5, STX8, ATP6V1B1, FTO, SLC9A3, TMCO4, TMEM72, TMEM200A, CORO2A, NT5E, HAO2, EML1, KIAA1671, PUM3, HS6ST2, WDR81, INPP5J, TUB, AMN, VSTM5, LUZP2, FAM20C, IRF6, BACH2, GRIN2B, SLC44A4, TMBIM1, MSRA, TRIM50, SCN9A, MMP24, ACTR3C, PIP4K2A, CFLAR, CHURC1-FNTB, STEAP3, ATP11C, ATP6V0A4, TTC7A, NEXMIF, XKR6, OSBPL6, ITGB5, RNF152, PPP1R1C, ENPP1, EFNA1, GFRA1, NAP1L4, FGD3, PLXNA2, TMEM106A, RNF150, EXOSC7, CSGALNACT1, EML4, SEMA3D, TSPAN7, NSMF, ZC3H7B, ST6GAL2, SPNS3, GCGR, SLC5A12, C13orf42, DEFB1, HLCS, SCUBE1, COL13A1, CAPN13, SPECC1, GPC3, SLC9A4, STUM, ZBTB20, PAPLN, DUSP8, ACY1, SIM1, SEPTIN10, MSI2, CYB5A, BRD10, FNBP1, FAM53B, PDPR, BBOX1, SIK2, KCNIP1, CWC27, WDR72, VOPP1, CHL1, RBFOX2, MYO7B, AOX1, GPR39, FGFR1, PITPNM2, SNRPD3, ATP8B4, KHK, PLK2, HOXC6, ANPEP, RAI1, ZNF775, CLDN2, SFRP1, SLC12A7, NPSR1, TG, MRGPRF, JADE2, FAHD1, OSBPL5, BLNK, PRDM16, TSPAN18, GRHL2, PODXL, ATP9B, SH3GL1, DNER, ABCA1, DOCK1, TMEM178B, IYD, THADA, NFIB, SLCO2A1, RAP1GAP2, SOX6, PARVB, SYT6, C1orf167, ST6GALNAC2, ZNF586, IRX5, MVP, GPRC5C, FRAS1, TCP11, NINJ2, ELOVL5, ABCC4, NXNL2, CCT3, ABTB2, PNPLA3, FLVCR2, C19orf12, MAP3K15, BHMT, FSTL4, COL4A2, NR3C1, EPHA4, NUGGC, DIO1, AEBP2, ATXN7L1, FXYD6-FXYD2, GASK1A, FGD5, MFHAS1, STC2, SESN2, PXDNL, FGF1, DUSP9, AGXT2, GRB10, KCNK5, SPTLC3, PEX5L, LRRC43, IFT122, RABGEF1, UGT1A6, EMX1, SCN8A, LRMDA, PGCKA1, PILRA, COTL1, SLC25A48, KLF7, TUBB2B, CC2D2A, CACNA2D1, EPB41L2, ETS1, CWH43, CLCNKA, RTTN, BACE2, PPARGC1A, WDR18, RAB11FIP4, CAPN14, PRKCQ, ATG7, KREMEN1, TCP11L2, PAK6, MMP24OS, SLC7A7, CNNM2, SPAG9, CUX1, SIRPA, CRYL1, SLC22A23, ZBTB40, MARK1, STXBP6, HSPA12A, MSH3, ADAMTS17, AK4, CDK19, CCDC33, FOXJ2, SLC7A6, STK32B, WLS, ZDHHC3, KCTD14, RMI2, MYLK, HIP1, SETD3, RAB11FIP3, EXOC4, LBP, KNDC1, ATRN, XPO6, IL1RAP, ABCC3, AASS, PHLPP1, ARHGAP10, SCAMP2, PAQR8, TBC1D9, RGS12, LRP2, IGFBP4, MYOM2, GATA3, APBB1IP, XPNPEP2, SLC38A1, SPARCL1, NAV2, FERMT2, ALPK2, PER2, DACH1, UEVLD, SKAP1, OSBPL3, KLHL6, HEG1, NAALADL2, ACMSD, TMEM178A, CFAP161, CECR2, ACADL, FGFR3, SLC36A2, ANKRD55, AGMAT, SLC16A3, ABHD17C, SLMAP, COL4A5, PLAAT3, ABHD14A-ACY1, IQSEC3, HRG, LRPPRC, CPXM2, LARP6, ACACB, AMPH, DTNA, MTHFD1L, DVL3, SLC13A1, COL4A3, SLCO3A1, BPI, BMERB1, MIDN, GAD1, OXR1, SORD, ABTB3, EDN1, BSND, NCKAP5, GMDS, P4HA2, FOXP2, CLSTN2, BCL2L1, GBE1, NRG2, NGEF, HOXA10, IL36R, ELFN2, UNC5CL, CCDC148, GPR137B, VPS4A, LRRC61, ETNK2, IGFBP7, DBT, EPHB1, GCFC2, AMZ1, MYOM3, RIDA, TRPC7, PAX8, SCTR, NOS1AP, ABCB1, ZFYVE9, EPS8, ACOXL, TPRG1, RGL1, KCNG2, BIN3, SLC19A3, ELMO1, PDZD2, TMEM120A, KIAA1614, DCUN1D4, CFAP57, CLNS1A, DRAM1, MYT1L, SLC13A2, NRL, SLC37A4, HNF4G, PEBP4, SORL1, NDST1, TRPM7, IQCK, AHCYL1, ACAA1, UGT1A10, BRD9, CADM1, EPHB2, ERC1, KCTD8, SNX9, PLXNB2, NMNAT2, RIN3, PECR, TOM1L2, MEGF9, NUCB2, COBLL1, SEMA4A, RAPH1, RASGRF1, LANCL2, NEK6, BCL11B, ODAD4, SSH2, DNAJC16, GSDMD, ZDHHC1, TCEANC2, BMP1, AHCY, TBC1D7, DERA, ABHD6, SLC2A9, SLC37A1, ASPSCR1, ABAT, BCAR3, MME, SLCO4C1, PRTFDC1, KCNS3, NDUFAF6, MRPL1, MECOM, TBPL2, PRKCH, BCAS3, SLC4A4, BLTP2, MMP2, ADAMTS5, CCDC88C, LRRN2, COL26A1, SLC39A11, KCNH6, SLC16A12, MGRN1, NR1H4, HOXC9, COL23A1, IPCEF1, FYN, CDR2, NID1, TCP11L1, INPP5A, ALDH6A1, TAF3, DNM2, MAP2K6, CNOT6L, ZP3, PARM1, NUDT19, FAM167A, PACC1, PLPP4, LHX1, UST, BIN1, SH3BP2, ST6GAL1, WDFY3, USP13, ZDHHC14, ABR, PLXDC2, LRCH1, SLC9A1, TXNL4A, KCNC3, TESC, ANO2, CAB39, SLC6A17, HAUS7, MRPS6, CHST3, UGT1A9, SPAAR, PDGFC, GHRHR, CASZ1, SHANK3, E2F3, ESRRG, PTPN3, POLR3A, PPP1R36, SARDH, SRRM4, FAM114A1, MORC4, FMNL2, INF2, CACNA2D2, ACSM2A, LIN52, KCNAB2, DAGLA, SLC5A10, ATF7IP2, KCNH7, ACSL4, SLC17A3, CLPTM1L, DNAJC11, FRMD5, GSDME, PDZRN3, ALDH1A2, SACK1G, TSPAN5, EHHADH, IGSF11, ABCA5, TNIP1, NCOA7, UNC5B, HECW1, RASGRP1, TSC22D4, SNX10, RNF130, MESP2, COL4A6, SOSTDC1, SEMA3C, ALPK3, FGD2, CHRNA4, CSNK1D, ADD3, AR, RERGL, CNTNAP5, FOXQ1, LHPP, SYNDIG1, EYA2, DZIP1, ACLY, THSD4, OPHN1, SYTL3, PRTG, JCAD, TJP1, C9, BCL2, SGK1, SCUBE3, HAAO, SYT7, CACNA1D, IQGAP2, BCL2L14, GALNT14, ASB13, ADCY5, SPRY4, NR0B2, WNK4, TSC22D2, DCLK1, CNTN4, SEPTIN6, CRMP1, FLRT3, SMOC2, RERE, MGAT4A, STEAP1B, SLC16A13, PRDM10, DGKZ, OGDH, NIT2, ITGAV, SLC48A1, MELTF, TTYH3, SERGEF, LHFPL3, GSAP, ROR1, FOXC1, KLHL29, ZFAND5, SAMD4A, ADORA2A, ALDH4A1, CCDC146, ARHGAP31, MYO6, HOXC10, HAGH, CFAP221, HMGA2, SNX24, SPIRE1, GPRC5B, CAMK4, TSKU, GNAS, L3MBTL4, CAMK1D, FAM13C, LRRFIP1, CYP8B1, PPP1R16A, HMCN2, HOXD3, AKAP13, DNAJC22, SQOR, KCNN3, FTCD, PPARG, PCSK6, ELL2, UGT1A4, MLXIPL, CCDC85C, SHH, ZNF704, UNC5C, CCDC200, PARP10, SNX30, VAPA, WDPCP, NFIX, CPNE8, DIP2C, AMPD3, DOCK10, NPHP4, TTBK1, LPCAT1, NOS1, PAPPA, NRXN2, FHL1, TRDMT1, ATP13A3, LANCL3, ABCA10, KIRREL1, CRADD, CMSS1, CSMD2, DOCK2, LMTK2, TRABD2B, ZBTB16, CACNA2D3, TRIM14, WNK1, NLGN1, TRIM2, PROX1, CES5A, KL, FZD6, DOK7, TGFB2, MGAM, TSPAN14, PCTP, STK38, DNAJC6, CREB5, HIF3A, TBL1X, GGT1, CFAP74, CXCL14, MGLL, MAL2, ARNT2, ATP6V0E1, SDC1, ASCC3, PALM2AKAP2, NKAIN4, MAPK4, PIK3AP1, GABRA2, MEF2C, EPN3, GUCD1, ADSS1, CDH9, CDCP1, CHLSN, RETREG1, GNA14, SKAP2, ARHGAP6, MDGA1, MYO10, FGGY, SLC22A5, SEMA6D, ARAP1, GRXCR1, SUSD1, PLEKHG1, WWOX, ARHGAP42, ARID1B, A1CF, CD109, IP6K3, UMOD, CRYM, FLI1, RBBP8, TCF7L1, LITAF, HOXD10, CELSR1, LRRC52, MAP3K14, RFX7, GLIS1, HSD17B12, FERMT1, SIM2, ERBB4, FER1L6, CERS4, GTF3C1, GPX3, PIGQ, TANC1, GABRG3, SLC22A4, TP53AIP1, PDZK1, CTTNBP2, CACHD1, WWC2, FHOD3, SLC8A1, TJP2, DCTN1, METTL8, CDH2, SUMF1, CNDP1, CDC42BPA, BICRA, ATP8B1, SACK1D, PALS1, ABHD14B, BBS9, FRMD1, ARHGEF3, RAD51B, ZMIZ1, AKAP12, DPYS, EFNA5, MARCHF10, ANO10, SIAH3, PDE3A, SECTM1, PTPRM, FZD5, MTARC2, CASR, RHPN2, PCGF2, GLG1, ST3GAL1, GALNT2, GPER1, G6PC1, CLDN11, ITPR1, OBSCN, NEO1, SLIT3, DNAAF9, SLCO2B1, ACSF2, HSPB7, POGLUT3, RNF10, TRIM71, FAM151A, SLC16A9, DENND2A, SLC12A1, CAPN2, RAB31, SPPL3, KIAA1217, SCN3A, ZNF589, TMC1, KCP, HOXB3, KCNJ1, CEMIP2, HOXC4, SMIM24, SIMC1, FRMPD1, DDC, PTGFR, CCDC40, CPA5, CSNK1G2, FNDC3B, ZEB2, CTNNAL1, DPF3, CCDC141, MTSS1, SLC28A1, SPATA9, ABLIM1, SFXN2, FAM149A, SLC22A6, SLC13A3, SPP1, BUB1B-PAK6, DRC11, TOX, AQP1, JHY, SLCO4A1, KLHL3, ZBTB46, MACROD2, SGIP1, LYRM9, TPD52L1, ANKS1A, KCTD1, NOX4, CNDP2, GALNT17, MYO7A, ASTN1, TRPC5, NHLRC4, PTPN1, PLIN3, CA10, MYO3B, SUN2, SH3RF1, CDHR3, TMPRSS2, RAPGEF3, PDLIM2, CALCRL, ACE, PTK7, RXRA, TSC1, KY, SERPINA5, SEMA3F, PISD, OLR1, CPNE5, CCNB1IP1, SLC38A11, ASTN2, SMCO4, UGT1A8, AIF1L, CACNB2, NHSL2, CES3, SLC2A2, DGLUCY, HMCN1, STON2, TUBA1C, CPEB4, BAIAP2, CCDC192, MYO1E, GALNT18, CDCA7L, CPEB3, AP1M1, DLC1, ALDH1A1, TBC1D24, RNF144A, CRIM1, SYTL2, LMNA, S100A4, APBB2, GPAM, ZGPAT, PLCL1, UGT2B7, SIPA1L3, ITPKB, IDH2, HOXB6, GDA, INSC, UXS1, SNRK, KCNIP3, MLIP, LIPA, CNTN3, CRTC3, EGFR, TSPAN15, FGF9, SERINC2, TM7SF3, KCNK10, CAPN15, MYH9, DGKB, SLC1A7, THNSL2, SLC4A5, DAPK1, KSR2, FRMD4A, KITLG, SUSD4, PTGER3, SLC35B4, SORBS1, SMS, P3H2, IRAG1, CSRP1, NNT, AGXT, SGPP2, MAPT, CYRIB, DNAJB5, ZFHX2, PDZRN4, ALDH8A1, KNG1, PCK2, SLC47A2, RBM38, HHAT, ENTREP2, SLC47A1, ADGRL2, PPP1R16B, SLC7A5, LGR4, WDR1, MBOAT1, PAK4, ATP7B, ERC2, CCDC12, UGT3A1, CD86, SPG7, TFCP2L1, NNMT, IL1RAPL2, ALCAM, DPYSL2, GALNT16, SLC19A1, AKT2, ARHGEF18, MAST3, PC, RALGAPA2, SGSM1, ITGB3, ABCC5, OSBPL1A, ADAMTS9, EEFSEC, NR1H2, SLC22A11, RIC1, GPC4, MACC1, OGDHL, MGMT, PLPPR1, ARL15, GNA12, SIGIRR, ACACA, ATP6V0A1, RHBG, FAH, NUDC, TMEM108, NFATC1, RFX4, MTURN, GPRIN3, NPLOC4, POU2F3, ADM2, TAF1D, EVC, PHLDA1, PTPRD, DNAJC15, TSPAN11, UTP4, INKA2, DCLK2, ZNF385D, ISYNA1, CDK6, ACKR3, FAM171A1, ALDH7A1, ABLIM3, ACSM5, PRAG1, CUBN, PRSS23, ZDHHC13, MAD1L1, UGT1A5, TTC21B
